Paper: PMC4879531
Source: Rummagene, which extracts columns of genes from supplementary tables. Genes are given as human symbols even where the study used another organism, and not in the table's order.

Column: srep26929-s2.xls-CornellGBS_novelSNPs-HGNC_ID
Caption: Supplementary Spreadsheet S1
Genes (1647): RLF, LRRC3C, TUBG1, PANK3, AKAP5, SYT2, STIM1, STARD3, GPC3, ABCC3, DNMT3B, GCNT4, SELP, DYNLL1, MAPK8IP1, PRKN, MYCBPAP, BRICD5, PIM1, BCL9L, ALPK1, KCNC4, ADAP1, RNF6, ABHD6, FAM167B, MFSD12, PIAS4, DOCK1, OPHN1, CIMIP2C, SH2D2A, BRF1, CLDN4, RHOG, MCRIP2, ATP11B, DLL4, CCDC25, TLCD3A, CLSTN2, FNDC9, TEDC2, TFAP2C, FLT4, RGS5, TPGS1, FOXRED1, MTMR14, RPS6KA2, ST3GAL4, RALGAPA2, SCMH1, MARK1, SPDL1, RAB37, CCDC102A, KDF1, HPSE2, SPOCK1, CD34, ZBBX, COIL, MDH2, KIFC3, ROBO4, G3BP2, TEKT2, LTAP1, MAP2K6, MEGF6, HLF, PCSK4, SBF1, CAVIN2, PKP1, RNF214, RAB11FIP3, SLC35F6, DALRD3, LMF1, KXD1, INTS1, MLLT6, BACE1, IGSF3, MOB1A, PTPRN, RFC5, LDLRAD3, PRSS56, PGAM5, PAX3, MAPKAPK3, KLHDC8A, FAM76B, APBA3, RNF2, TSPO2, KSR2, MARCHF8, JHY, PDZD2, TCF25, PRCC, GGT7, PPM1F, FAM174A, PTPN23, ZC2HC1C, RCN1, SLC9A6, CEP131, C19orf25, DEF6, PAQR5, TSSK3, VPS37B, KANSL1, CCDC85A, TSPAN32, AKAP6, WDR90, CLUL1, LRRC71, SEL1L3, ZNF804B, GFER, ZFPM1, CCR10, CYP1B1, PTGS1, CSPG4, GRAP2, SETD2, SPEG, AFTPH, ANAPC2, TXNDC12, SACK1G, TIMCC, AURKA, HELB, PRKCB, TRUB2, THOP1, PRPF6, MAP3K6, MAP1LC3C, VPS37D, TUSC3, NRIP3, UBOX5, SGIP1, TRIM63, RMDN2, LOXL1, KLHL40, NINL, LUZP1, CCDC88A, PSTPIP1, ARHGEF17, SHC2, RABL6, CADPS, NHLRC1, RERE, TPMT, NCOR2, THSD1, ILF2, STRIP1, RRP8, CASTOR1, STEAP3, LLGL1, SPOCK2, MIER2, RFWD3, SPPL3, SSH1, SYNDIG1L, SPIRE2, ARID3A, SMARCC1, DECR2, MANF, RIMS2, RUFY4, PDE5A, LYPD6B, RAB11FIP4, SYNE2, WNK1, TTC28, HSD17B14, ERN2, SCRIB, GLCE, SCN10A, EPHB1, ZBTB47, TLE3, SBF2, POC1A, EFR3B, CSMD1, CABLES2, OSBP, RBPMS, EPB41L5, CFAP263, TPM4, ATL1, PPP1R36, SLC25A17, ABCA5, GDAP1L1, PPP2R2B, PACS1, SIAH3, UBXN4, TMEM266, ARPP21, DLG3, PSMD11, LDLRAD1, EDIL3, CFAP73, FAM187B, DOK4, KREMEN1, RFLNB, CBX2, CTPS1, SCN2B, HPS4, EXOC3L1, NME7, KDM1A, NRBP2, FBXL15, PHACTR3, OSBP2, PLAAT1, PEAR1, MEGF11, ELFN2, CYFIP1, RELL2, TMEM52, UBALD1, PDIA2, RNF19B, PSD, GPN2, EDA, CUL3, NUDCD3, USP19, CIB2, ITPR3, MOSMO, SIDT1, FSTL5, SETX, GABBR2, RBM5, MYO15A, PPM1G, E2F2, PCOLCE2, MKNK2, HAUS3, VEPH1, CREB3L1, CHRAC1, R3HCC1L, ASTN2, CRTC1, DAP3, CDC23, KCNQ4, ATPAF2, TMEM255A, HAP1, FAM167A, ABCA3, ADAMTS17, ATXN7L1, NXPH2, CCDC92, SLC22A23, PAFAH2, ADAMTS2, RSF1, LRRC63, CADM1, RAD50, EMCN, SFRP5, KLHDC10, B3GALNT2, RNF44, TCF4, EXOC3L4, KLHL21, RBM44, ADGRG1, VRK3, SYNDIG1, MORC2, PTPRT, NES, MUC13, P2RY11, NCOA7, KAT2A, MAPRE3, UQCR10, KIAA0319L, INSYN2A, JPH2, WDR6, WSCD1, GRM2, SLC23A3, ADARB2, CREBBP, ITGB1BP2, GRIK2, MLH3, AIFM3, ERC2, ACSS2, IGFALS, STOML1, VWC2L, DUSP16, RALY, SLC7A3, CHD6, TMEM9, LUC7L, HAS3, TM9SF4, TMEM63B, SBNO2, GDPD2, TDRD6, LHFPL4, LHPP, ZBTB8A, CHST11, RAB39A, INPPL1, ESCO2, CDH22, GRIN3A, CCDC59, MICOS13, ARHGAP31, B2M, ACOT7, CYP27A1, ISCA2, VPS37C, EPC1, TIMM22, HS3ST4, ANKS1A, MED12L, CNGB1, RIMS4, SARDH, AGBL5, OXR1, TAFA5, SLF2, ZNF536, CRLF1, DGKG, GADL1, NTNG2, GPR156, SZT2, SLC5A10, WFDC2, COL25A1, CMC4, TEX9, DENND2A, RPN1, PLXNC1, ACKR2, ADAMTS13, UNC13D, PRXL2C, GLOD4, ARHGAP36, CNNM1, SUMF2, CDC34, SMPD1, CHN2, SHOC1, SFXN2, RETREG2, NDUFS7, MAP1S, UIMC1, SMAP1, BCAS3, SCN2A, GRAMD4, WSCD2, ZHX3, ASH1L, FASTKD5, FASTKD4, KCNAB2, ELF2, SLC38A10, ADAMTSL5, LRRC75A, OTOA, TARS2, MYO1D, PARL, ASAP3, CNOT6, PLXNB1, DHX57, RND3, SIL1, GPAT4, AFF3, GTF2F2, AHI1, RPTOR, TMUB1, SCAI, SENP5, MADCAM1, THEMIS2, IL23R, APBB1, DPEP1, N4BP2L1, TTC13, HOXD3, PRELP, CYP7B1, SRP54, HERPUD2, YEATS2, HMGCS2, ADAM8, MPP3, RBFOX2, ARMH4, GPN1, ZNF518A, GFOD1, RNFT1, B4GALNT4, PYGO2, CTNNA1, VRTN, SLC35B4, FAM168A, SLC20A1, DLX4, PPP1R12B, CDK18, TBC1D20, INPP5J, ZSWIM3, TMTC3, SFN, SNRNP25, ABCD4, FRMD1, DOT1L, NXN, ARHGEF16, SEPTIN11, SYNJ2, LMAN2, LONP1, MAD1L1, BAIAP2, TRPM6, MSS51, SH2B2, TTC16, ADRA2A, RASGRF1, UBXN11, RNF26, ITGB4, TNFRSF4, BNIP1, GFAP, KIAA1755, MSL1, KCTD20, SH3RF2, CCDC157, GRB7, SNTB2, PBK, TACC1, GRIK3, PRDM12, LMTK1, TRIM3, KLRG2, CORO2B, ARHGEF28, ADAMTSL3, C1QTNF5, CLDN11, PHLDA3, PGAP2, TADA3, ST6GALNAC6, PERM1, IFT172, CEP128, TMEM35B, MRM3, MAP2K4, GALNT13, TET1, PCYOX1L, RDH8, BCORL1, ELN, PFN3, ARHGEF9, XPNPEP2, RABIF, SLC6A17, HSPB8, RPL15, STOX2, PHF12, NFYC, SAV1, C1orf216, NCKIPSD, OXSM, GSE1, ENKD1, HERC1, LIPH, IQCJ, MRPS15, GSR, BNIP3, PES1, VPS9D1, RAD54L2, MRM1, EMILIN2, IGDCC4, TRAF3IP2, GPSM1, UBAP2L, TMEM198, TASOR2, CDON, LRIT2, SLC2A6, ETV4, MBOAT1, FAM3D, CYSLTR1, CARF, ADRB1, DRC3, TAF1C, SLC4A3, FNDC4, IP6K3, ACOT11, FEV, SCAPER, TNRC6A, C10orf88, SLC44A1, NAV1, PCIF1, AFF1, ATP2B4, HIP1, SIPA1L2, TNK2, CDHR3, PCYT2, AQP10, DIPK1B, CFAP251, CCNF, ARHGEF12, SSPN, FERMT2, AAK1, ZNF316, TMBIM1, GTF2IRD1, UACA, PAPSS2, SSH2, SIMC1, FA2H, NPDC1, SHC4, NALF2, DEUP1, LRRC74B, TMEFF2, MNAT1, RELN, ROBO3, SLC36A4, TRMT2A, BRD8, SEMA6D, BICD2, ENGASE, CASZ1, PDZRN3, BSND, ALPL, NHS, NPRL2, PLXNA4, LRIG2, CDK5R2, RNF121, POLE, KY, AP2B1, XYLT1, CDKAL1, PLD1, KLHL17, RXRA, GAPVD1, PRKCH, ATAD1, SEMA4B, GRK3, NUP214, MYO5B, P2RX6, USP2, C1orf53, NR6A1, MDGA2, MUC16, BAHCC1, SMURF1, GALNT15, CXXC5, VSTM5, TOM1L1, RUBCN, SLCO2B1, AIG1, GRID2IP, FREM2, LIAS, ZDHHC4, BPIFB3, RCC1, SLC1A3, COL23A1, PCCB, GAL3ST1, AOC1, CCDC33, POLR1B, RAI2, PSMG2, DNAJA3, PTPRF, CTU2, CFAP97D1, SAXO6, DHX58, MTURN, TCERG1L, RIMS3, TMEM115, RSPO4, SREBF2, RNPEP, PMM1, POLR2J, RERG, PARD6A, FAM219A, TXNDC15, SMG7, TIE1, CBX6, DPYD, PMVK, CACNA1G, CSMD2, KIF1A, CDK5RAP1, RGS14, PLCE1, METRN, TPP1, MPV17, MXD3, GRM4, PKHD1, TLCD5, SEC14L5, FHAD1, DSCAML1, CYTH3, IGBP1, FAM78A, ZNF346, NLRX1, TYSND1, GM2A, AUTS2, PRRX2, RRP9, TYMS, CARD19, GPR137C, P3H3, PLEKHN1, FAM110B, GMEB1, DESI1, LIF, METTL27, COL7A1, ERICH6, LRRC42, CAPN15, ANKS3, KCTD12, NT5DC1, RNPS1, ERAP1, GRIP1, DNAJB8, NKAIN1, TMED3, WASF2, TMEM240, SNRPG, POLRMT, KAZALD1, SPATA20, SLC23A1, STK10, CRACR2A, COP1, VPS13D, KIAA0513, MAP1B, ABHD14A, RAB17, RAP1A, IL1RAPL2, PEX6, KPNA7, CYFIP2, TMCO6, TBCE, ONECUT3, SLC25A25, BCOR, OSBPL10, MEGF9, MOB3A, SAR1A, STXBP1, MAP7D1, TMEM150A, TLL2, CAMK2G, BLCAP, SKA2, GPR162, FAM120A, SHC1, GPD2, ZNF319, ARHGAP27, SOWAHB, OPRL1, HS3ST6, CAD, SYTL4, TAOK1, SNAPC3, TMEM63C, GTF2I, PPRC1, ACSF2, SPATA2L, ADGRG5, LTC4S, HTR3A, ABCA2, JAKMIP3, ZMYND10, OTOP2, WDR12, TYW2, NCAPH, SKAP1, WTIP, NTNG1, MEIS1, RRP36, SEZ6L, TBC1D30, SKIC2, RUNX3, TTC39C, BCAR1, PCCA, WWTR1, WRNIP1, PPP1R3D, GRIK4, DBH, RNF157, DDO, R3HDML, SFMBT2, NEXMIF, NACAD, TNIP1, CFAP70, A4GALT, PDGFRB, CCNI, SMYD3, GNG12, PIGU, FBXO47, ABCA7, C1QTNF7, GTPBP2, MRPL54, CENATAC, MTUS2, NOP2, KIRREL3, MAML2, SMG6, PGAP3, MTMR4, SRM, SLC67A1, APBB3, FRK, SETD7, NHSL2, NIPA1, RAB44, ADAMTS7, MYO9A, ZNF513, LONRF2, CRELD1, EIF4EBP1, FRMD6, ABR, TMEM51, CABP4, SPDEF, HEXB, GSS, NOL8, DEPDC5, MYL4, ECEL1, SNX4, GINS2, COQ4, ARFGEF3, DNAH1, CWC27, LHX4, SEC63, TBC1D1, SLC24A3, CACNA1E, UST, CFAP65, KLHL29, LATS2, KLF5, P2RY2, SEC14L1, CPNE7, CELF5, RNF43, C2CD3, ILKAP, HYI, ABLIM3, IFT43, SAP30L, INKA2, FCHSD2, MISO1, ASB18, CUL4B, MGRN1, MSRA, FBXW8, AGXT, SCN3B, MAML1, PDZD7, NEFH, PTPRU, XPR1, PNMT, SUMF1, DHRS13, DTNA, DYSF, POLR1E, CNGA4, ZNF746, FDPS, DOK2, CACNA1S, CDK8, GNMT, DNTTIP1, GPATCH8, NODAL, NKX6-3, ATCAY, PLCB1, METTL13, NHSL3, APH1A, DPH5, CNTNAP1, FGFR4, ADAMTS8, ACSF3, ZBTB38, FAABTP, IGHMBP2, MAP4K5, SUSD3, BAG2, SPECC1, SKOR1, EXD3, NTMT2, TP53BP1, CELSR3, OBSCN, ACVR1C, SLC25A47, FOXN3, TPM3, MGMT, P2RY13, SDE2, NKIRAS1, KDM5A, PKDREJ, MAST2, CALN1, EIF2B4, BRCC3, FASTK, TRIP4, MRGBP, MRC2, TMF1, TMEM61, ABCG1, TAF1D, MINDY4, MECOM, CTSE, GAA, TENT5B, FAM53B, PPM1L, VSIG10, LRRFIP1, NRSN2, ZFPM2, MPEG1, IGSF10, FER, GPR87, GHDC, USP36, THAP4, ITPR2, IL2RG, CACNA1I, POLG, REN, ADGRB2, RHBDF2, KANK3, ARHGDIG, BTBD19, GGT5, REEP1, NOTUM, SLC39A11, ARL13A, CHD5, GIMAP6, RBL1, INPP5B, ZBTB40, SMARCA1, NRARP, CDC6, DYNLT4, KDM2B, PDE4DIP, TEX264, RBPJL, DOC2B, SNAPIN, GRSF1, RAI1, ALX3, NEDD4L, LRRC30, KCNB1, PACS2, FGF5, CTH, MTFMT, LZTS2, UNC119, MYT1L, CAMTA1, PHETA1, SIX4, KIF9, RADIL, NDRG3, STXBP5L, CHL1, CLDN25, SLC38A3, PTTG1IP, ENPP7, CUEDC2, RIPOR1, DOCK10, HCN2, DNAJC30, TMEM184A, SPAG16, STARD10, CSTF1, KIF7, NEO1, ASPHD2, PPP1R1B, TRAF7, TDRD5, ARV1, ZNF276, TOX2, NOX1, DENND2D, LAMB4, TMEM248, MREG, TSHZ2, MSI2, DPYSL4, KCNK15, TOR2A, NRCAM, PCGF6, CNTN3, POLH, CERCAM, FANCM, TOPAZ1, SEMA6B, EDC4, XKR6, BCL9, ITSN1, ARHGEF4, DNAI7, ANKRD11, ANTXR2, COL9A2, CRYBG1, FAM114A2, GZMM, ALPK3, PGM2L1, CA6, GAREM2, SMARCD3, SLC37A2, SLC41A1, NEURL2, AP3D1, SBK1, CYP26B1, CACNA2D2, HS3ST2, MATN2, MLST8, HEBP2, SH3TC2, AQP8, SMG5, SUN1, CNPY3, POLR1A, SH3BGR, PCYOX1, RASAL1, PDIK1L, MAPKBP1, DGKI, TFAP2E, TAFA1, NFATC2, ADD2, TJP3, PPIP5K1, HSD17B12, HEYL, NBEAL2, LYSMD4, RPL30, SASH1, ZNF609, STARD8, NLRC3, CRYBG2, OSBPL8, CADM3, SLC7A14, GAMT, CPLX4, SCUBE2, IKBKE, MEF2D, PCARE, EBF3, ZZEF1, NPHP4, MYO18A, GJB3, TRARG1, CLIC5, PDE1C, DIRAS1, ASCL2, UTP4, TMCC2, LZTS1, GRHL1, CA10, PLCG1, HELQ, SYBU, DNAJC5B, CBLN1, PRKG1, CELSR1, NOXO1, SCML4, HTATIP2, HPCA, SESN2, PCDH12, DCHS1, RYBP, CAMSAP2, OLFML2A, BSN, KMT2C, SACS, MYBPC1, OPRD1, BICD1, ANKRD24, HGS, TICRR, IGDCC3, TBC1D22B, MSI1, MTMR3, WSB2, STING1, LMOD1, PLXNA2, ASPSCR1, PTK2B, SNX33, MATCAP2, JPH3, CEP68, EXTL3, ALK, NOC4L, GLIPR1, TM4SF4, DNAI2, MIEN1, ZFHX3, SLC17A8, ARRDC4, PHGDH, HNRNPA3, TTC17, STXBP4, SLAIN1, INTS4, NSD1, CHSY1, PRMT2IP, PAX2, R3HDM4, DTX2, COQ10B, TUBGCP4, OPCML, GRM7, CDHR2, ARSI, ARHGAP32, EVA1B, SH2D3C, RPL23, VPS26C, GALK1, SGSH, FAM110D, SLC10A4, PTCH2, HSCB, SPTB, AFAP1L2, UQCRC2, PCSK9, MTMR7, ARID1B, OTOP3, COX11, SOX13, DAW1, S1PR4, GALNT10, RUSC1, PPP2R2C, HOMER3, ADAMTS9, KCNH2, EEPD1, EHHADH, DCAKD, HAPLN3, ETNK2, NIPAL4, GTF3C2, TAF2, NAIF1, RABGEF1, DNAH17, GLB1L, NPLOC4, DND1, LRRC58, RAB26, RHOBTB2, ANXA4, OSBPL9, XKR5, URI1, GATA4, IDO2, METTL25, PRR15L, PTPN7, CAPN5, SLC12A9, MICALL2, KIF1B, TRIM47, CD2AP, PLCD1, CCDC137, COL16A1, LRRC56, WWC3, LTBP2, RFX2, RAB7B, KHDRBS2, EYA3, CPTP, FRAS1, CABIN1, MYO18B, ELAPOR1, SEPTIN12, RBM15B, TRAF4, ABCG4, S100A16, POLR2E, CPLX2, CSDC2, ASCC1, LDLRAP1, PLEKHG7, NUP210L, IL17B, VENTX, CCM2L, HECTD2, TEX11, MYO16, TRIM25, ATP13A5, GPRC5C, POLR3E, CFAP52, CEP85L, PARP6, DNAJB2, RRM2B, NOTCH1, UNC13A, PLK3, PHLDB1, ASXL3, AMFR, ZBTB5, LAMTOR2, CEP57, BYSL, AGPAT3, HDAC8, HKDC1, DLGAP2, VWA5B2, SLC12A5, KLHL12, APC2, GTF3C4, SMTN, CLUH, GOLGA3, TLDC2, PAK3, TMEM120A, FAM124B, KIAA0825, GMPPA, ZBTB16, SORD, EPN3, SGPP2, JADE2, HPX, CRACD, CSNK1G2, SAMD10, ATP9A, WT1, LGR6, BCL2L13, PIAS3, PNKD, SH2D5, UBA7, ZNF618, OSBPL11, KLHL30, PTGR3, LAPTM4B, ARL8B, SCRN2, UROC1, UTRN, PDE3A, CCN5, KLHL27, CTNNBL1, NRG3, TRERF1, PARP3, DHRS7B, MRPL2, WIPF2, FRMD5, MTUS1, EPHA8, S100A13, SYT17, PCSK6, ATP10A, YTHDF2, DGKQ, FOS, ETFRF1, MED16, PTS, DAB2IP, TAS1R1, MAB21L4, DYNLT5, IFT46, BTBD2, STAB2, KIAA0040, P2RY12, SLC2A4RG, TRPM2, SHOX2, PTPRN2, STK16, POLR2C, LRRC55, ALMS1, CHCHD10, PGM5, CABP7, LRG1, GRIN3B, CAMKV, ABHD11, ZNF185, GRIN2B, TMTC1, SYDE2, PTCHD1, CUZD1, GPR61, PGCKA1, KCTD16, SHMT1, FRMD4B, KCNE4, GPRIN1, LEMD2, PPP6R2, COMMD9, MGAT5B, ABHD17A, PRPSAP1, SF3B1, NEK11, ZNF423, PTPRK, KMT2A, RPS25, EEF2K, GPRC6A, VPS13B, FOXO6, CHLSN, CDHR4, ACTG1, C2CD4C, CCDC60, PMS2, SLC75A1, GIMAP8, BPIFB6, HRH2, HTR4, SACK1C, ARID1A, PITPNM1, BMP7, RAPGEF1, KIF21A, SMAP2, TIMM13, GAL3ST4, KIF16B, CORO1B, PATL2, GSK3B, CHD4, SIAH2, ZMYM3, CARMIL2, CDS1, SLC45A3, CTIF, PIEZO1, C1QTNF12, RGSL1, CORO6, MKRN2OS, SLC6A12, TMPRSS4, TNS4, SLC30A2, MNS1, ZMYND11, LCK, AGAP3, RBM41, DHX8, ASZ1, MAP4K3, CRISPLD2, UCK1, PIGS, HCN4, UBE2O, TMPRSS9, GAREM1, SPG11, ALKBH4, PTPN13, PLEKHM3, MLLT1, FNBP1, TIGD3, VANGL2, RYK, PRR11, TENM4, GP5, MZB1, TAFA2, EXOC6B, SCUBE3, ACD, PCNT, MAU2, PKP3, MICU2, CABLES1, DEF8, OGFR, TIPE3, NARS2, USP43, MYCBP2, PLEKHA6, MATK, DIS3L2, FAM117A, NUAK2, FBRSL1, GLA, TBC1D16, KIF5B, ARHGAP17, SCAP, HCK, DTX1, TEDC1, TMEM214, INTS3, MRPL14, SLC18A1, FAM217B, SNTA1, MMP15, SIRT4, MATN4, PIK3C2B, ZFYVE16, MMGT1, TEPSIN, MICU1, VAMP4, OBSL1, FBXW7, USB1, TM2D2, STAG1, MDN1, IGFN1, ZIC3, ARHGEF26, MAP2, SNX17, ZNF385C, ARHGEF37, TTYH2, SSC4D, ALKBH5, LOXL2, ADCY1, PLEKHH3, ETV5, ARFIP2, AJM1, SLC26A11, PEF1, DDX54, IL1RAPL1, FLAD1, DNAH9, ADGRA2, VANGL1, SH3PXD2B, DNER, INPP5A, PRICKLE2, USH1G, TIPARP, RTN4IP1, CHTOP, NUP98, LRWD1, VASN, CMTR2, TAS1R3, KLF10, GALNT17, RNF207, DERL2, SCN4B
